Paper: PMC12049228
Gene lists read by software from the paper's tables and supplementary files (Rummagene). Names were converted to human gene symbols, whatever the organism studied; row order is not kept.

Column: AIAN-28-253.nxml-Table_2-Gene; AIAN-28-253.nxml-Supplementary_Table_1-Gene_CNV
Genes (7): ASXL3 CUL4B DHX30 GAMT IQSEC2 MECP2 STXBP1
